Paper: PMC9242701
Gene lists read by software from the paper's tables and supplementary files (Rummagene). Names were converted to human gene symbols, whatever the organism studied; row order is not kept.

Column: mmc1.docx-1-Gene
Caption: Multimedia component 1
Genes (46): HOPX, TLR7, CGB3, IFNA1, DYRK1A, CD14, HSD11B2, HSPD1, IL23A, NR3C2, CXCL10, DHX58, CXCL8, TOLLIP, IL1B, HAS2, OGT, IFNL3, EGR1, IL17A, IRAK2, IL6, FKBP5, CD163, ELK1, MAOA, OPRM1, PEG3, TNF, NR3C1, RIGI, NFKB2, TIRAP, ACE2, CCL2, PEG10, NKG7, TMPRSS2, PECAM1, CD68, NFKBIL1, TLR3, IRF3, IL10, PSG3, FURIN

Column: mmc1.docx-2-Gene
Caption: Multimedia component 1
Genes (39): NFKB2, IL1B, CXCL8, HSD11B2, HSPD1, TLR3, RIGI, CD163, TNF, IRF3, CGB3, NKG7, TLR7, DYRK1A, TIRAP, IRAK2, CCL2, FURIN, DHX58, OGT, PECAM1, IL6, MAOA, PEG3, FKBP5, HAS2, NR3C2, NR3C1, PSG3, NFKBIL1, CXCL10, TOLLIP, IFNL3, EGR1, ELK1, CD14, PEG10, HOPX, CD68

Column: mmc1.docx-3-Gene
Caption: Multimedia component 1
Genes (32): IFNL3, DYRK1A, TIRAP, IL6, DHX58, MAOA, CXCL10, RIGI, CD14, CXCL8, HSD11B2, NFKBIL1, HSPD1, IL1B, TNF, TLR7, ELK1, EGR1, FURIN, NR3C2, HAS2, IRF3, NR3C1, TOLLIP, NKG7, HOPX, FKBP5, TLR3, CCL2, IRAK2, NFKB2, OGT
